Gene lists read by software from the paper's tables and supplementary files (Rummagene). Names were converted to human gene symbols, whatever the organism studied; row order is not kept.

Genes (119): TLCD4 ADAM9 CNKSR3 KRT18 CLIC6 SLC16A14 PHACTR2 RRAGD NEDD4L SDC2 CLDN19 SLCO1C1 PNPLA3 PCYOX1 PSME4 CHRNA3 LRP8 PTGDS PRDM16 SLC6A13 PRRC2C ADTRP HSPA13 RLBP1 TDRD9 LGI1 SLC6A12 PDPN SLC2A12 SLC16A12 ADAD2 PCP4 GALNT11 CRIM1 ITGB8 SORBS2 RGR SOX9 SLC6A20 CLCN4 DHCR7 STRIP2 SLCO1A2 CSPG5 GPAM COL20A1 ADORA2B PLD5 BCAT1 RNF13 SLC39A6 SLC39A12 HPD KLHL21 LSR DEGS1 TRPM3 ERMN CTSD APLP1 SLC16A8 CALU LHX2 CA14 MFAP3L STRA6 DUSP6 CXCL14 RDH10 FRZB RHOBTB3 DUSP4 TTR LMO1 SLC16A4 DMXL1 WFDC1 CDHR5 SMC3 SOSTDC1 BMP7 EFR3B TRPM1 GJA1 FAM221A SPOCK1 TTLL4 ACOT11 SLC16A3 KLHL24 SIX3 BMP4 RDH11 SLC13A3 SULF1 ALDH1A3 PDZD8 SGK1 BASP1 ITGAV SEMA3C KCTD4 WWTR1 CNDP1 SCAMP1 SIL1 SLC22A8 OPCML SFRP5 SERPINF1 MYRIP LRAT EZR CRX BEST1 RPE65 CDH3 FGFR2 RBP1
Column: mmc3.xlsx-S1-Cluster_A0

Genes (122): CDHR5 ADORA2B NAV3 KLHL21 RNF13 HPD RGR CHRNA3 PCP4 BCAT1 TDRD9 PSME4 TLCD4 SERPINF1 SLC16A8 ALDH1A3 LMO1 SLC13A3 ADAM9 BMP7 RHOBTB3 STRA6 DMXL1 SGK1 SLC16A14 WWTR1 RDH11 BASP1 STRIP2 PLD5 SLC39A6 EZR TTLL4 BMP4 SEMA3C COL20A1 SLC6A12 GJA1 ITGB8 KRT18 CRIM1 RDH10 ADAD2 SFRP5 LIN7C LRP8 PTGDS CNDP1 DHCR7 EFR3B CXCL14 LGI1 KCTD4 CLDN19 FAM221A RBP1 SOSTDC1 ADTRP LSR APLP1 SLC22A8 AKIRIN1 TTR SCAMP1 DUSP4 CDH3 KLHL24 CTSD BEST1 SLCO1A2 SPOCK1 CSPG5 SLC16A12 SLC6A13 PRDM16 SULF1 OPCML CLCN4 ERMN PCYOX1 PHACTR2 DUSP6 CA14 ITGAV SDC2 RPE65 SMC3 MYRIP RDH5 SOX9 ACOT11 NEDD4L GALNT11 PDPN GLDC RLBP1 SLC16A3 SIL1 CRX RRAGD SLC6A20 FGFR2 SLCO1C1 SLC2A12 MFAP3L WFDC1 PRRC2C GPAM PDZD8 SLC16A4 SIX3 SLC39A12 PNPLA3 LRAT FRZB CALU TRPM3 CLIC6 LHX2 CNKSR3 SORBS2 TRPM1
Column: mmc3.xlsx-S1-Cluster_A1

Genes (117): PRRC2C BMP4 HPD RDH11 CA14 ADAM9 SORBS2 RLBP1 SLC6A20 BCAT1 PCYOX1 LRAT SLC16A3 TRPM1 OPCML LHX2 GALNT11 ITGAV TLCD4 PRDM16 GPAM BASP1 SLC16A14 SMC3 SLC6A12 RRAGD RHOBTB3 SIL1 TDRD9 TRPM3 SLC16A8 SLC2A12 ITGB8 CLCN4 CDHR5 CHRNA3 CDH3 RDH10 SLCO1A2 LRP8 SOSTDC1 SGK1 SFRP5 CSPG5 BEST1 PNPLA3 RBP1 SLC6A13 PSME4 DUSP4 SDC2 MFAP3L TTR CTSD PCP4 APLP1 TTLL4 SLC39A12 CNDP1 SLC16A12 SULF1 BMP7 LSR ADORA2B ADAD2 SPOCK1 KRT18 SLC39A6 STRIP2 HSPA13 ADTRP PHACTR2 DUSP6 RGR LMO1 PLD5 SLC22A8 SIX3 MED8 COL20A1 SOX9 CLDN19 DHCR7 CRIM1 SLCO1C1 AKIRIN1 RNF13 CRX KLHL21 KLHL24 FGFR2 DMXL1 SERPINF1 PDPN NEDD4L SCAMP1 ERMN CALU RPE65 SLC16A4 CXCL14 CLIC6 STRA6 ALDH1A3 FRZB SEMA3C GJA1 FAM221A WWTR1 EZR WFDC1 PDZD8 MYRIP EFR3B PTGDS LGI1 CNKSR3
Column: mmc3.xlsx-S1-Cluster_A2

Genes (109): OPCML SLC6A12 SLC16A4 NEDD4L RPE65 STRA6 RNF13 WWTR1 CNKSR3 BMP4 SULF1 SIX3 LRP8 SLC16A8 PCP4 GJA1 CDH3 KLHL21 SLC39A6 FRZB GALNT11 FGFR2 RGR LHX2 PNPLA3 BEST1 RDH10 SLC22A8 PCYOX1 LGI1 ALDH1A3 RLBP1 RBP1 ADTRP MYRIP SLC16A3 PSME4 SCAMP1 KRT18 EFR3B SERPINF1 GPAM PDZD8 LRAT PRDM16 SLC16A14 CHRNA3 CLIC6 CNDP1 SIL1 ADAD2 APLP1 PLD5 BCAT1 TLCD4 HPD SEMA3C RHOBTB3 CSPG5 STRIP2 TRPM3 SOSTDC1 SGK1 ADAM9 RDH11 CRIM1 CRX TTR TRPM1 SOX9 SLCO1C1 EZR CLDN19 SLC6A13 ADORA2B CALU COL20A1 CTSD SLC39A12 BMP7 SFRP5 LSR MFAP3L FAM221A SLC2A12 SLC6A20 TTLL4 BASP1 SPOCK1 DUSP6 WFDC1 PHACTR2 SORBS2 SLCO1A2 HSPA13 CLCN4 PRRC2C DUSP4 ITGB8 ERMN TDRD9 CA14 SDC2 RRAGD PDPN LMO1 PTGDS DHCR7 ITGAV
Column: mmc3.xlsx-S1-Cluster_A3

Genes (121): SFRP5 RRAGD ITGB8 WFDC1 RPE65 PCP4 PDPN FGFR2 LMO1 SORBS2 CNKSR3 SGK1 PSME4 ADORA2B SLC16A14 KRT18 GALNT11 CDHR5 STRA6 ADTRP BCAT1 CHRNA3 AKIRIN1 SLC6A12 PCYOX1 ALDH1A3 WWTR1 APLP1 TTR ITGAV SLC39A6 PRRC2C CLDN19 FAM221A SLC16A8 SLCO1A2 LRAT TRPM1 GPAM TRPM3 SOSTDC1 PNPLA3 CLIC6 PLD5 CA14 SERPINF1 DUSP4 STRIP2 LRP8 BASP1 DUSP6 CNDP1 SIX3 CTSD SLC16A3 LHX2 HSPA13 SULF1 OPCML MFAP3L KLHL21 PTGDS COX15 SCAMP1 TDRD9 EFR3B PRDM16 PDZD8 SLC6A13 SEMA3C LGI1 SLC16A4 RDH10 RBP1 ADAD2 COL20A1 NEDD4L CLCN4 SMC3 TTLL4 BEST1 CRIM1 RGR RNF13 CXCL14 DMXL1 ADAM9 PLCB4 RDH11 KLHL24 TLCD4 SLC39A12 EZR ERMN LIN7C SDC2 SOX9 CDH3 NAV3 SLC6A20 FRZB PHACTR2 DHCR7 CSPG5 CALU KCTD4 SLCO1C1 SIL1 LSR RHOBTB3 SPOCK1 RLBP1 SLC13A3 CRX MYRIP SLC22A8 BMP4 HPD GJA1 SLC2A12 BMP7
Column: mmc3.xlsx-S1-Cluster_A4

Genes (137): OPCML DEGS1 CTSD LIN7C WWTR1 LSR NAV3 MED8 RLBP1 PCP4 KCTD4 CALU APLP1 DUSP4 CLIC6 OPHN1 ITGB8 STRIP2 KRT18 ADAM9 SMC3 KLHL21 SLC6A20 MFAP3L EFR3B CDHR5 DMXL1 SLC6A13 PTGDS SFRP5 PRDM16 DUSP6 SLC16A8 SLC16A14 SIX3 PDPN TLCD4 PLD5 BCAT1 CNKSR3 GPAM LHX2 DHCR7 SPOCK1 SOX9 FRZB PSME4 TRPM1 BASP1 TTLL4 SEMA3C LGI1 HSPA13 PTPRG CA14 HPD CACNB2 SLCO1C1 DZIP1 SCAMP1 LMO1 RPE65 PNPLA3 SLC6A12 ALDH1A3 MPHOSPH9 RBP1 DNAJB14 CLDN19 NEDD4L RHOBTB3 SULF1 RNF13 SLC22A8 SIL1 FGFR2 PRRC2C SGK1 RDH5 ADORA2B ACOT11 GALNT11 RGR TDRD9 DIXDC1 BMP7 PHACTR2 SORBS2 ADTRP MYRIP ADAD2 PLCB4 CHRNA3 AKIRIN1 STRA6 TTR SOSTDC1 KIRREL2 COL20A1 SLC39A6 SLC2A12 PDZD8 WFDC1 CRX EFHC1 SLC16A4 SLC16A3 BMP4 CDH3 SLC39A12 GLDC CXCL14 SLC16A12 SERPINF1 SDC2 CRIM1 SLCO1A2 TRPM3 RDH10 PCYOX1 SLC13A3 ERMN FAM221A RDH11 CSPG5 KIZ ITGAV RRAGD LRAT EZR LRP8 CNDP1 GJA1 CLCN4 KLHL24 BEST1 SLC6A15
Column: mmc3.xlsx-S1-Cluster_A5

Genes (101): CXCL14 CNKSR3 SLC13A3 CLCN4 CA14 GPAM SORBS2 SLC6A20 SGK1 LHX2 DNAJB14 KRT18 RDH10 SLC16A3 PLD5 ITGB8 SDC2 PTGDS SERPINF1 SEMA3C SOSTDC1 PDPN LMO1 DHCR7 BCAT1 ITGAV FRZB CNDP1 GALNT11 LGI1 SLC39A12 PHACTR2 TTR FGFR2 EZR RNF13 LIN7C TRPM3 PCYOX1 TLCD4 SCAMP1 RBP1 ROBO2 CDH3 ERMN RDH11 PCP4 TTLL4 RRAGD ADTRP SLCO1C1 RGR BASP1 SOX9 ALDH1A3 STRA6 PSME4 SLCO1A2 OPCML WWTR1 SLC39A6 CALU CRX TRPM1 NEDD4L MFAP3L SMC3 SLC22A8 LSR SIL1 RLBP1 SLC6A13 BEST1 SLC2A12 LRP8 SPOCK1 CRIM1 SLC16A4 SFRP5 CLIC6 BMP4 BMP7 SIX3 SULF1 MYRIP DUSP4 RHOBTB3 LRAT DUSP6 CHRNA3 RPE65 CSPG5 CTSD EFR3B PRRC2C WFDC1 SLC16A14 APLP1 GJA1 STRIP2 SLC16A8
Column: mmc3.xlsx-S1-Cluster_A6

Genes (2039): TFDP1 LIMCH1 NWD1 DDHD1 BRWD1 ITGA6 TRIB3 GOLM1 AMOTL2 SLC5A3 FTSJ3 DUSP4 UBE2G1 SLC4A4 TXNIP LNPK SPG7 BUD23 CMPK2 PEX26 DDR2 CTSZ ZFAND5 NDUFB9 IDH3B LDLR JUN RPL27 CELF1 C1orf54 LYPLAL1 ABLIM1 TBC1D15 PPP1R3F WDSUB1 REEP5 RAB8B NDUFA11 ADNP2 MRPS27 COMT ATP13A4 LIPG MTMR14 MRPL34 EPB41L1 OTX2 POLR2A RGCC LYRM2 NPC1 SH3BGRL NDUFA10 PANK2 IMPACT TSPAN3 RAB40C WDR37 ATP5MGL ZMAT1 CCDC117 MT-ND4L CDK5RAP2 ZNHIT1 ZBTB44 NECAB3 SIAE LPIN1 DNAJC8 SPRYD4 VIM CCDC85B FLNC TRPS1 PHF8 ADNP UGDH FADS3 C15orf61 MAP2K2 RMP64 RPL4 PTX3 DMXL1 IL13RA1 GULP1 ARF6 ATP1A1 HMGA2 RPL21 CTC1 FLCN TMEM126B DNAJC16 GALNT10 LYST NUDT1 JUNB JDP2 RRM1 EIF4EBP1 UBE2D2 COPZ2 COX7A1 SLC4A5 ABCD4 PSMC4 SEC24B PPP3R1 RAB14 DSEL ZNF385A GARIN5A PPM1L PDZD8 HEATR1 SPAG9 DMD NOCT ZBTB3 KLF9 MT-ATP6 KANK1 CDK5RAP3 PIN1 ABCC1 GTF3C6 SLC6A12 SLC16A3 LRPAP1 NCOA1 DDX5 CCDC93 B4GAT1 ITGB4 ARK2N RPL5 ATF3 RNF103 POLR3GL EBF4 GPRC5B SELENOK PHGDH CSRNP1 BCL3 SEM1 NAA50 TCEAL4 SCN5A SPEN NDUFB11 MTA3 ROBO2 ARID4B PCBD1 CIC HNRNPLL IWS1 RTN4 KPNB1 RPL23 TMEM33 TRPM3 BRD10 HPS5 RPS16 RALY RANBP9 ATP5F1B PSMC5 GYS1 PDLIM1 CKS2 PLK5 EML3 CBR4 MAFF SULF1 BLCAP MRC2 HSPA1B TOP2B NELFB ATIC ANKRD11 VPS72 ETNK1 SQSTM1 MIDN MKNK2 ATP6V1H CRY2 SEMA4C BUD31 LEMD2 RPS14 PRDX5 CFL2 PEX6 ATXN1 SRF ZNF266 ATP5MC2 MIDEAS DDX6 RAB5C FLNB LMBRD1 OBSL1 CROCC SRP9 SRM SCAMP1 PHACTR2 SLC27A4 FAM91A1 DDO BCS1L PCDH18 PPARD ARID1B HNRNPU MYO6 SH3GL1 AAGAB PCF11 PIM2 ZC3H7A ZNF445 HSD17B11 FAM177B PIM3 SEC24A NOMO1 PSMD14 WDR43 ZNF136 SUMO3 ATP5MG RPL11 IQGAP1 TECPR2 TSPAN10 UIMC1 DUSP6 NCOA5 ZZEF1 TMEM170A FOSL2 MON2 NUP160 PHYH POLR2J RPL27A TOB2 ID3 NIPAL3 HDAC3 TMEM126A LETMD1 ZNF106 FOXP1 DNAJA4 KIAA1958 PPP1R15B CPEB3 INSIG1 PLAC9 ENOPH1 WIPI2 SFRP5 RPL12 SUGP1 GGPS1 TECTB PI4K2A FXN TUFT1 BCAP29 USP33 DDIT4 HSPD1 INSR ZFYVE26 GRN FOSL1 MYADM NDUFS1 HINFP H3-3B ARPC3 TNPO1 TWSG1 CCN1 IDI1 SREBF1 D2HGDH RUVBL2 KLHL3 KLHDC8B PHYHD1 ACAP2 DCAF5 YBX3 SLC16A8 GIGYF2 FOXO4 PTBP1 HERC1 ACOT11 CIART FYRD1 ZNF528 COMMD8 ZNF44 STAM MSMO1 CCT2 CFDP1 ZNF324 ESF1 CALCB GGA2 ICAM5 CUEDC2 CLK1 LRRN2 MTIF2 ACACA GPR137C ENPP2 RANGAP1 AREL1 CCDC12 ZBTB48 PTPA PHLDB2 ZFYVE16 SLC30A9 TMED9 CYP7B1 ZFYVE27 GNA12 LAMP2 ELK4 MESD TRPM4 DYNC1I1 EIF4G1 BTBD9 CC2D1A ABT1 DNAJC15 P3H1 CCDC51 HTRA1 DNASE2 TMEM8B HSPA6 KCNQ4 COPRS ZNF473 RPS4X GPX4 SLC26A4 CCDC186 SPOP PCED1A UBAP2 MACF1 MAP7D1 SPARCL1 SERTAD1 TTC22 RPS4Y1 ACTG1 PSMA1 NUPR1 PPP2R5E ZNF33B FZD1 DIMT1 COMMD7 GTF2F2 MXD1 RAB21 OSBPL2 PIP4P1 HECTD1 ACACB SERPINB6 ZBTB10 ABHD14B PDAP1 HSDL2 GPRC5C TSR1 MORF4L1 IFITM3 BLOC1S1 HSPA5 IRX3 DAZAP1 TSPYL2 SNCA F3 TRIM56 SNRNP35 OCEL1 CNTN3 ITGB8 RPL37A FGF12 MTMR2 TST TRIP12 MT2A FHIP2B PRKAR2A BTG1 DUSP16 EPAS1 COX5A SRA1 RPS29 CYC1 CPSF6 NEO1 SUN3 CBX5 YTHDF3 SLC39A6 MARVELD3 KIAA1191 PC PAK1 ATP6V1F SMS KLHL9 RPS20 PALS1 BCL2L1 B3GAT3 SLC20A1 RAB11B SMIM7 PCBP4 NICOL1 POC1A APH1A EFCAB14 KARS1 AKAP9 MAP4K4 COL28A1 IRS2 DDHD2 TPGS1 CYS1 RLBP1 PPP2CA NDUFB1 TRAPPC6A GOLGA8A RHOT1 RIC8B HPCAL1 TIMM17B MSI2 PAG1 MTMR10 MTDH SERF2 RAPGEF4 ZRANB2 MAN1B1 LMNA KLF6 EGFLAM ITM2A ING1 NDUFB6 BUB3 NFKBIA AXIN1 HIPK3 UBXN1 DAP CHMP1B RBM14 PRPSAP2 ZBTB7A NOTCH2 IFT43 IDH1 BAZ1B PDGFC PNMA1 MYG1 DLX3 ATP1B3 NPC2 BRMS1L CDKN1A COQ10B SLC30A7 RAB8A MRPL21 VPS35 WTAP ADH5 PSMB3 COBLL1 SMURF1 TMEM97 GBE1 BIRC3 MNT FAM8A1 PPP1R12B HLCS STARD4 FBXL12 NGDN DNAJB12 CCT6A AGO3 RNASEH1 ZNF626 F2RL2 CAPZA1 SETD7 TMEM151A LAPTM4A LRRC8A SLC25A4 YIF1A PABPC1 MRPS28 SMIM14 EIF5A PDLIM3 SAMM50 PUF60 DHX9 B9D1 TRIM41 DNAJB11 ZNF75D LTBP3 PFDN5 THAP7 CTSH ROMO1 SF3B2 SLC30A1 MVK ZNF571 DNAJC10 SERPINF2 C1orf122 CARS1 SCARB2 CHLSN TBPL1 VASN TACC1 C14orf119 TMEM214 SLCO1C1 ZBED8 SCP2 AMD1 YIF1B PLPBP KCNJ13 LETM1 LIMD1 KBTBD3 PSMD9 U2SURP RDH10 SON SERPINA1 SEL1L ATRX UPF1 ODC1 THADA SNX14 RAB2A PSMB5 NOVA1 SKIL FAM32A RGS5 HNRNPDL TMEM59 NDUFA1 TSPAN8 TPP1 ATP8A1 PRKCB PSMB7 THOP1 MTFR1 CPEB4 SDCCAG8 RDH11 ANO10 NAT10 RPL31 PLEKHA7 KRABD4 VPS37A COX7A2 ARHGEF12 NR1D2 NPM1 PLEKHB1 ZFR DAB2IP COQ9 KBTBD11 TNRC6A IFT80 SGK1 COXFA4 CBX3 GOLGA8B MAU2 PKP4 LGR4 SYNCRIP EIF5B PARP1 NSA2 RPS15 CCDC88B UBE2Z SERPINB9 TIAM2 AKAP17A NNT EIF4A2 MAFG PYGL ATP13A3 PDLIM7 PPP1R9A GLA TMEM176B HMGCR TPI1 MT-ND4 SCOC DYRK1A COL16A1 MAP2K1 NDUFB10 PPARA EGLN1 TIMM8A RPL7A SLCO1A2 NRIP1 GNA13 PDE4B SCD HGD HAX1 CNPY3 TPD52L2 SLC12A2 SZRD1 FGF2 LPGAT1 TCTA RPS3A SORCS2 CTNNAL1 UBE2E3 ACSL5 SLC25A5 MIOS SDF2L1 VEGFA PEX11B TMEM132A RPL3L TRMT13 PDGFRB GRSF1 ECI2 SH3KBP1 MVD SLC7A8 RHOBTB3 SRPRB ELL NT5DC1 RGS2 RSAD1 POLE3 MIS12 PTK2B ZNF580 IGFBP5 SESN3 ZNF664 TLNRD1 LRAT GOLGA4 CFD TIAL1 GADD45A CALCOCO2 GRINA STRA6 CLEC16A STRIP2 RAB7A SLC39A12 RAB27A CD9 UBXN4 COMMD1 CLTRN GTPBP3 TRPM1 ZCCHC8 CA2 SSRP1 SLC23A2 CRIM1 JMJD1C SDF4 SUPT6H ZNF638 ZNF350 RPS6KA4 PCDHGA3 ATP1A3 RABEPK ATXN3 CDKN1B PER3 GPATCH11 WFDC1 TRAK1 SMAD6 PDE6G FHIT MRPS23 MID1IP1 SLC40A1 STK33 NEU1 NDUFV2 KTN1 FOS NAP1L1 NKTR ELP1 KCTD4 H2AZ2 ANKH BRD4 HSPA1A SAMD8 FEM1C NT5DC2 ATRAID ARID3A MIS18BP1 ZMYND19 RPS6 GDI1 HNRNPH3 KDELR1 THNSL2 PNPLA3 SLC37A4 HNRNPM ERI3 CLPTM1L ADAM15 SERPINH1 CIRBP PPRC1 ATP5PB MCFD2 FRMD4A NOP10 ARFGAP1 PLCL1 ELMO2 MUC5B SH3GLB1 SMG9 MIEN1 UNC119 RHO CMYA5 UQCRH UBL7 DNAJB1 TGIF1 NOPCHAP1 SCYL2 TNIP1 SLC35A5 ZMIZ1 NME4 CCDC80 MBD3 PURA COX6B1 TIMM17A AKT2 ZFP36L1 ARHGAP5 METTL9 FLNA RPL18 TRIM47 GNPDA1 SYAP1 CCDC61 SEC14L2 ZNF746 ITPRIPL2 PFKFB3 RCBTB2 CHIC1 ZNF772 MT-ND5 EWSR1 PTPMT1 CCNL2 PLEKHB2 GJA1 GNG12 CCDC181 RGS9BP FASN FABP7 BCO1 GLO1 RBM18 BAG3 AFF1 TLCD4 C3orf62 DDX17 ZUP1 AOPEP C1orf198 MAPKAPK5 MSX2 PLEKHA1 EVI5 PPP4R3B DERL2 FRMD4B RAB6B PTPN14 RPL9 COPB1 LARS1 FAM120AOS DIRAS2 HIKESHI ITPRID2 QTMAN SPOCD1 SCAMP2 SGK3 CEP350 SAT1 EBP OAZ2 RIOK3 STAG2 SEPHS2 ABHD3 PPP2R3B ABHD13 SLC2A12 SEC61A1 RRP12 GGA1 SLC6A20 ZNF853 SHROOM2 ITGB1BP1 TIMM29 AP1B1 ZNF667 LDHA PLEKHG3 STXBP2 ACP5 RPS5 PHLDA1 EPS15 TMEM245 DMXL2 PNPLA2 ADAMTS1 HIGD1A MMP14 MET NLK RPL13 WNK2 MT-CO1 DOCK7 NDUFS7 MICU1 GPAT4 PTPRZ1 ZNRF2 PTGES3 NDUFA9 TSC22D2 UBALD2 SMARCA2 IARS2 CASP8AP2 M6PR C15orf40 RPS19 PLEKHA5 DDRGK1 IFITM2 BLTP3B HSPA8 PTPN12 BAD FAM161A PA2G4 POLDIP2 CEBPB SDCBP HSP90AB1 TRA2A ACTB TMED10 MLF2 GYG1 MT-ND6 AP2A2 SMIM3 TBK1 IVNS1ABP NRDE2 SBDS ELP2 CHCHD7 SRP14 NRP1 OR1N2 PPP1R2 SORL1 GINM1 ERGIC2 SSU72 PDK4 LSS DNALI1 ASPA CNGB3 EFR3B HMGN1 SEMA3B CDC34 RBMS1 ANKRD26 MDH2 PSAT1 RFC1 GNGT1 REST TMC6 ACAT1 ZNF83 PRPS2 MCCC2 NKAPD1 ANKRD13D PLA2G12A BCL11B ATP6V0B TPD52L1 BOD1L1 DR1 CAT DNAJB5 GRK2 RNF10 ZNF708 PSMB1 GOLGB1 ARRDC3 GSTP1 STAP2 NUMB SASH1 ANKRD12 EIF3K HMGXB4 AQR IL16 HERC2 DPP9 USP2 YWHAB ECPAS SOD3 RTF2 BLVRA GNG11 ZNF814 TEF PTPRK RSRC1 PDGFD SYNJ1 TXNL4A SCAF11 KIAA0319L IER5 ANO6 RGN TOMM34 TMEM263 ZNF165 PSMB6 GPM6A PRRC2C PIM1 SLC25A46 PAPOLA XPO7 TYR MAGEH1 APLP2 HMGB1 AP1G1 PLPP3 CSNK1G2 MAP3K11 PPP4R4 TRIM24 PFN1 SLC46A3 IGFALS PMPCA ARHGEF40 MPST NR1D1 SDHB TTC3 HAGH TIGD6 GLB1L3 TCF7 KIF5B UCP2 NKAP TGM2 WFS1 SSR4 RSL1D1 COL5A2 COL20A1 NME1 PSMD1 USP24 TSPAN5 UBAC1 FOXN3 CSNK1E MT-ND3 HBZ TUBA1A UACA TM9SF3 CD99L2 ZSCAN31 ZKSCAN1 PPP6R3 CAPRIN1 PPP1R13B RHOB JMJD6 GPR107 OMG TMEM47 NAMPT MAP1LC3A LARP7 ATP5IF1 DDX21 SERTAD3 BRCA1 ARHGEF37 PRR3 SEC63 ACSF3 CD164 UNC13B PHIP AP5Z1 GOT2 PRMT3 RYBP GPS1 KIAA1217 SGTA COMMD9 BTBD7 NSDHL LEPROTL1 TOM1L2 EMD RNASE1 TMCC3 LARGE2 IGFBP7 RPS6KA2 MSL1 PITRM1 IER2 CORO1C TFRC AIFM1 OSTF1 LRP8 HP1BP3 NDUFA3 PNN VCL SPTBN2 CLDN19 DVL2 BCL2L2 SFMBT1 NIF3L1 LRPPRC UBN1 KRT18 TP53INP2 NUP58 DPYSL2 TMEM184C ARFRP1 EPHB3 RUFY3 HSPA9 ZNF579 COL8A1 RPS24 NASP IRF7 STX3 SIAH1 CYFIP2 RETREG3 TRPM7 NDUFB5 DDOST PTPN21 SPOCK1 BIRC2 DNAJB4 ADAR TRIM26 SYNGR1 MTSS2 C8orf82 ZNF84 CREBL2 KIF1A FKBP2 ABCA4 KCNA5 RAI14 FXR2 LUC7L3 RFK COPS4 STIM1 RPS27A BCR RAB12 FBXO28 CHORDC1 REV3L AKAP10 LMF2 TRIB1 ASB13 ASRGL1 PATL1 COMMD4 CEP78 POLR2H RAB6A ITM2C MTSS1 DMAC1 ADIPOR2 BAP1 ATP5F1A ERH PDIA4 SELENOH NAF1 RNF150 GCC2 MGST2 SPPL2A FAM221A PBXIP1 UBL3 GPI ACAT2 MT-CYB NDRG2 BORCS7 UROD CHN2 CPTP BBS4 BHLHE41 RPL38 ERP29 PSMB4 ACBD5 BMP4 LYRM1 CCDC92 SEPTIN8 SUOX CCS MED24 PEBP1 COA6 PTN CCDC136 AFF3 SSNA1 NACA ATP11C SATB1 PGD MTFR1L METRN OPN1SW MORF4L2 STAT3 BTG3 NHSL3 AKR7A2 NHERF1 MDC1 OFD1 POLR1A SFT2D1 AP3M1 TDRD9 ABCA7 CCDC7 NACC2 KCND3 PLEKHM1 MTCL1 THAP12 SOX10 SOS1 ECHDC2 ECRG4 BARD1 ZBTB21 CERS5 PRPF40A TNFRSF12A NUDT14 GABARAPL2 LAS1L ARHGAP21 IDE HERPUD1 ZMYND8 USP10 SHROOM1 TAOK1 ZNF787 CCDC33 BAZ2A SPIRE1 FAM120A JTB SNRPN PPP3CB SQLE CLSTN2 TPT1 TM2D1 SLC6A6 JAM3 DEPP1 DUSP1 DNAJC1 PAWR CDK13 MIA2 ADORA2B H1-4 PACSIN2 GNPDA2 TMEM106C TOLLIP HEG1 WWP1 PRPF4 RNF187 CFAP298 CA14 PAFAH1B2 PRKAA1 SLC22A6 CTSL HES1 PLA2G15 TRIOBP SPART ARL1 LSR CCT7 RUVBL1 MTHFS ROCK1 RBM15 SLC33A1 ULK1 RPS28 RPS8 POGLUT3 SPTSSA DLG3 BLOC1S3 MEX3C DYNLL2 RAB5B CNOT6L SEPTIN4 NSD2 TPGS2 SH3BGRL3 TENT5A ATP5MJ SARAF NAP1L5 CPEB2 CSPG5 CCDC71L STK40 SDC2 RAB33A CEBPD BRAT1 ZMAT2 SOCS3 PPIH TADA3 CNIH1 CHCHD6 RNF6 DLGAP4 KIF21A INPP5K RPLP1 FARSB ALDH1L1 SMARCA1 COA5 BCL6 TSPAN6 TSC22D3 IFTAP PECAM1 GOLPH3L MICALL1 DNPH1 RALGAPB CDC5L CA8 SHISA6 FOSB AHNAK STX4 SLC35E1 ZNF655 MT1X PPFIA1 NREP CRYL1 VPS37C SYNE2 GLS SDC4 TM7SF3 CRAT UBR3 FBXO2 KIF13A GTPBP8 CHD4 RPL22 CPXM2 PRMT2 ECI1 NIPSNAP2 SRD5A3 TNRC18 GSTA1 SMC3 PIGT MBOAT7 AP3S2 PRXL2A UBE2J1 IMMP1L SERINC1 RAB3IP CLIP2 NUB1 CNTNAP5 MKKS CLPTM1 NELL2 SH3GLB2 AFDN C9orf85 AP3D1 HLA-C PLPPR2 STXBP1 SCAI DDX3Y CSNK2B PDCD7 GNB2 NOG CAMLG APRT BTC MXD4 URGCP SPRY2 HNF4A CCDC167 NARF KLF10 CHP1 CEPT1 CDO1 PLEKHA2 WWTR1 TNFRSF14 LGMN XPO1 IRAK4 SMARCC1 HVCN1 TMBIM6 HSD17B12 FAM50A PLXNB1 NCOR1 CST3 PHF6 SLU7 PAQR7 IMMT CITED2 ALG5 SREK1 MYL6 ATP1B1 ITPK1 HMGN2 DDAH2 ZFP90 H2AC25 PKP1 SLC6A8 THRAP3 TMEM167A TMEM147 SLC35E4 MAP3K8 SNAP29 JUND ITGAV SYF2 ZMIZ2 KLHL26 ENOSF1 SND1 SNRPA MYRF ZNF154 SLC16A4 HSPE1 WSB1 CLIC6 PEX1 SYNM CYP2R1 FAABTP EIF3B DYNC2LI1 UQCRC1 BTBD17 NUFIP2 RAB4A RANBP2 PRKCD DDB1 CLASP2 USF3 MAP2K3 LBH NPLOC4 HIBCH PPP1CC CDR2 TOMM22 GOLPH3 TARDBP TRIM44 MYL12B XBP1 PER1 FLYWCH2 RELA RPS15A GLRX2 PNISR GLUD1 CNOT7 NDUFB4 PABPN1 DNAJB6 ERG28 CTNND1 SDHD CDC14B CPNE3 SLC27A1 RNF13 AP5M1 GSK3A SEC23A NFATC1 ACADM SLC26A7 ZFAND2A ZBTB4 C4orf54 GLYR1 IDNK ABI1 ZNF24 DYNC1I2 PKM VIRMA NAA60 CRTAC1 ATP6V0E2 SCG5 RPL10 CMTM6 CHADL TNRC6B ATOX1 DHRS12 VCP EEF2 NCDN CAPN1 WDR45 STAT5B RP1 DLG1 CAB39 UBE2R2 CSNK1D MTRF1 PSD4 ZNF789 H2BC21 SMC6 KDM6B RPL14 ALDH9A1 BHLHE40 ZNG1B HMGCS1 EPM2AIP1 NCLN THEM4 MTFP1 PADI2 OSBPL1A IL3RA PEF1 ATP6V0A1 TSPAN13 VWA8 NUDT4 S100B MMADHC PSMD2 TGOLN2 LDHB TIMP3 VPS35L TMX2 SEMA4A TSKU RELT MT1G VARS1 TESK2 MT-CO2 AGA PHF1 TRAPPC1 PDE6B TMEM176A S100A13 CMTR1 PTGDS FRMD5 RPAP2 SET NCEH1 MKLN1 SMCHD1 MAP1B BTBD2 MFN1 RPL13A HNRNPL PLLP MDM4 GTF2A2 PRDM16 PEBP4 VAMP2 DCAF7 ATP11B ELOVL5 SULT1A1 SIX3 GALNT1 GLMP PDHA1 WWC2 ABHD2 ACP2 PRNP H4C3 STK35 MLPH PHC2 RPS21 FAM13A TTC7A ZER1 ABCA2 ZBED5 FDFT1 POP5 HNRNPC ZNF358 OSBPL10 FAM161B CWC15 MAPK11 ZBTB2 LMAN2L HSP90B1 SLC16A6 DDX41 GLDC KIDINS220 ZCCHC12 CEP104 RHOA BTG2 OSGIN1 HMGA1 TOB1 ARPC2 DHCR7 PIGQ FLOT1 SYT11 ANAPC5 SEL1L3 DIPK2A RBBP6 COL4A3 IRF2BP2 MT1M TRABD2A TMEM41B GOLGA2 ZNF316 TMEM53 CDV3 ATP5MF ATP6V1G1 CRYGN LRP2 EIF3F PCM1 ZNF331 EID2 ZNF3 UQCC2 BOK ASB3 ZNF865 PHF10 NR4A3 MTUS1 GOT1 PPP1R12C AARS1 FBXO17 TCHP SCGB3A1 PIGG CAPZA2 USO1 SLC2A11 ATP2B2 TPK1 NF2 HNRNPH1 CCNI FLRT2 RASGRP4 PPA2 NFIX AZIN1 SREBF2 MT-CO3 PDXDC1 MPLKIP ATP5F1E RPL7 MINDY3 PSMA4 PTPN13 ZC3H6 MPDZ NHLRC2 CRYAB SLTM IQSEC3 PRDX4 HLF RPLP2 PHF3 VILL RPL34 USP40 UBE2W AACS ZFP62 EPRS1 ERMN KLHL6 VPS18 NOSIP SLC19A1 TMA7 TES OBSCN RNF11 ZFP36 ATG3 SMTN QKI SLIRP FNDC3A ZNF229 ZC3H13 IQSEC1 NFYB ARID5B POLR3A CUL9 RNF145 BAIAP2 METTL21A EDF1 ATXN7L3B PDXK CLU UBC COX15 NUDT16L1 ZNF407 MARVELD1 RBL2 NFKB2 IER3IP1 LGI1 ZYG11B FLYWCH1 CITED4 YWHAG RCCD1 RPSA BCO2 BCAS2 PPP1CB HES4 VDAC3 MFF CD200 SCAND1 PRR7 PRDX3 SOX8 MT-ND2 SELENOO RING1 ID4 CCNL1 DMAP1 PCP4 DYNLT2B DDIT3 ENPP4 CUX1 TCEAL1 COPS9 GNS POLR2J3 HSP90AA1 OSTM1 SLC35F6 TMBIM4 FAAH TBC1D19 PLA2G5 FBXO33 RPL37 SUPT16H RPS27 CCDC106 GADD45B GOLM2 CXXC5 NDUFS6 COX6A1 RAPGEF2 ZNF280B LMAN1 TMEM123 EGR1 ORMDL3 ZNF134 SIN3B NPFFR1 ATP5ME SUN1 ITPR1 C1orf35 ADD1 PPP1R10 CAPNS1 DPCD CFH GPBP1 NFAT5 ZBTB5 MYRIP SULT4A1 DENND5B XYLT2 H1-10 TSC22D4 CHMP5 HAUS1 RAP2C USP9X RPS3 RNPEP SNX9 PMP22 PFAS SRSF3 CAMK1D PCMT1 ATG13 HINT3 SNRNP200 TMEM98 TTR RSRP1 ATP6AP1 LRRCC1 LZTR1 CBX7 AHCYL2 TPRN ZNF615 BCAT1 PLIN2 ERLEC1 PSMC3 SLC2A1 CTSB GRAMD1B SHPRH CBX6 STRAP THOC7 ZFC3H1 YY1 MLYCD APOOL DTNA NFIB ADGRA3 MRPL27 ARC SMARCA4 KLHDC10 MBOAT2 ARFGAP3 RHOC PFKL RASSF8 ZNF516 COMMD10 HLA-B DEF8 STOX2 UBB SRSF11 EIF4EBP2 LYPD6 STAU1 SEPTIN7 OSBPL9 PIP4P2 SKP1 POLD2 EIF2AK3 SLC3A2 QSER1 TNFRSF1A GDF11 SULT1C2 RB1CC1 SHROOM3 TGFBR1 SCGB1D2 PIGA LONRF3 VPS41 CRY1 NAE1 SLC29A4 LNX2 TM2D2 ALKBH5 FGFR3 PPDPF POLR2L MT-ATP8 DNAJB9 HSPH1 EPOP CCND3 PDIA6 NDUFA13 SNX17 FBXO3 NCAM2 MGAT1 HADHA NFE2L1 WDR13 DECR1 RPL39 DUSP23 RPL35A HBS1L NDUFB7 PTGES2 SEPTIN9 TMEM14B PIGM SLC6A13 PPM1K MT-ND1 TMBIM1 ATP2C2 CDK2AP2 ZNF57 NFIL3 WDR1 TMEM9B ADD3 H3-5 ABCC5 AGBL3 RTN3 KRT8 ZNF43 TIMMDC1 RPS10 GATD1 MAP1LC3B MTG2
Column: mmc3.xlsx-S2-gene

Paper: PMC12447320 (part 1 of 2)
